Gene lists read by software from the paper's tables and supplementary files (Rummagene). Names were converted to human gene symbols, whatever the organism studied; row order is not kept.

Genes (51): FOXRED1 PTPN11 TTN MYOZ2 SHOC2 TMEM70 NRAS TRIM63 VCL MYH6 MYLK2 MAP2K1 DES SCO2 FLNC KCNQ1 BRAF ATP5F1E MRPL3 KLF10 MYOM1 AGL LMNA MYO6 TTR SLC25A4 PDLIM3 TCAP ACTA1 CAV3 CRYAB FXN NEXN LDB3 ACADVL SOS1 TSFM HRAS CACNA1C TNNC1 CALR3 RAF1 CASQ2 GUSB MAP2K2 SLC25A3 COA5 MYPN JPH2 GLB1 GAA
Column: 41436_2018_375_MOESM1_ESM.xlsx-Table_S2-Unnamed_3; 41436_2018_375_MOESM1_ESM.xlsx-Table_S12-Unnamed_1; 41436_2018_375_MOESM1_ESM.xlsx-Table_S15-Unnamed_1
Caption: on behalf of the BRRD project. Principal component analysis was used to infer ethnicity (**Online Methods 1.1 and 1.2**)  Supplementary Table

Genes (50): SLC25A4 MYO6 SOS1 ACTA1 COA5 GLB1 NRAS MAP2K2 TRIM63 TTN MRPL3 FOXRED1 SHOC2 KCNQ1 MYPN MAP2K1 TNNC1 MYOM1 TCAP MYH6 GUSB PTPN11 TSFM TMEM70 SLC25A3 PDLIM3 LMNA AGL TTR DES CASQ2 CACNA1C FXN NEXN BRAF VCL CAV3 CALR3 KLF10 ACADVL HRAS LDB3 MYLK2 GAA MYOZ2 ATP5F1E CRYAB RAF1 FLNC JPH2
Column: 41436_2018_375_MOESM1_ESM.xlsx-Table_S2-Unnamed_4
Caption: on behalf of the BRRD project. Principal component analysis was used to infer ethnicity (**Online Methods 1.1 and 1.2**)  Supplementary Table

Genes (67): ACTC1 LMNA LAMP2 CASQ2 MYO6 PDLIM3 MAP2K2 FHL1 SLC25A3 BRAF LDB3 NEXN TSFM RAF1 JPH2 PTPN11 ACADVL MRPL3 TMEM70 ATP5F1E MYH6 MYH7 VCL TTR MYOM1 TRIM63 DES ACTA1 FOXRED1 PLN GUSB ANKRD1 SCO2 SLC25A4 TTN CALR3 FXN ACTN2 HRAS FLNC MYOZ2 MYBPC3 MYL3 TCAP KLF10 KCNQ1 MYPN MAP2K1 GLA MYLK2 SHOC2 TNNI3 COA5 CACNA1C TNNC1 TPM1 GAA NRAS CSRP3 CRYAB CAV3 GLB1 MYL2 TNNT2 SOS1 PRKAG2 AGL
Column: 41436_2018_375_MOESM1_ESM.xlsx-Table_S4-Table_S4_Genes_downloaded_from_Genomics_England_HCM_PanelApp_December_2016_https_www_genomicsengland_co_uk
Caption: on behalf of the BRRD project. Principal component analysis was used to infer ethnicity (**Online Methods 1.1 and 1.2**)  Supplementary Table

Genes (51): VCL TRIM63 TSFM MYO6 CAV3 TMEM70 MYOZ2 COA5 FXN MYH6 PTPN11 GLB1 CRYAB ACTA1 CASQ2 FOXRED1 BRAF SOS1 AGL LDB3 DES MAP2K1 RIT1 SCO2 MYPN ACADVL MAP2K2 MRPL3 HRAS JPH2 CALR3 NEXN MYOM1 SLC25A3 CACNA1C GAA LMNA TCAP KCNQ1 ATP5F1E FLNC SLC25A4 TTR RAF1 MYLK2 NRAS PDLIM3 SHOC2 TNNC1 KLF10 GUSB
Column: 41436_2018_375_MOESM1_ESM.xlsx-Table_S6-Unnamed_1
Caption: on behalf of the BRRD project. Principal component analysis was used to infer ethnicity (**Online Methods 1.1 and 1.2**)  Supplementary Table

Genes (33): KCNQ1 MRPL3 FLNC FOXRED1 MYOZ2 TNNC1 MYH6 GUSB PTPN11 MYOM1 BRAF VCL FXN JPH2 GAA GLB1 MYPN CASQ2 NEXN DES SLC25A3 AGL KLF10 MYLK2 SCO2 MYO6 LDB3 MAP2K2 TCAP CACNA1C RAF1 CALR3 CRYAB
Column: 41436_2018_375_MOESM1_ESM.xlsx-Table_S13-Table-S13_Variant_classification-Excluding_TTN
Caption: on behalf of the BRRD project. Principal component analysis was used to infer ethnicity (**Online Methods 1.1 and 1.2**)  Supplementary Table

Genes (32): GLB1 CRYAB CALR3 BRAF MRPL3 MYO6 MAP2K2 JPH2 AGL NEXN SLC25A3 GAA MYPN VCL RAF1 CASQ2 DES LDB3 MYLK2 KLF10 MYOM1 PTPN11 TCAP GUSB FOXRED1 KCNQ1 CACNA1C FXN TNNC1 FLNC MYH6 MYOZ2
Column: 41436_2018_375_MOESM1_ESM.xlsx-Table_S13-Unnamed_1
Caption: on behalf of the BRRD project. Principal component analysis was used to infer ethnicity (**Online Methods 1.1 and 1.2**)  Supplementary Table

Paper: PMC6614037
